Gene lists read by software from the paper's tables and supplementary files (Rummagene). Names were converted to human gene symbols, whatever the organism studied; row order is not kept.

Genes (180): ABCA13, ABCB8, ABCC1, ABCC12, ADAMTS5, AGFG1, AKAP6, AKNAD1, ALB, ALG13, AMOTL2, ANKRD35, ANTKMT, ANTXRL, ANXA9, ARHGEF4, ASAP3, ATXN1, BCO1, BCOR, BICDL1, BRAF, C11orf21, CACNA1H, CD9, CDH23, CELSR1, CELSR2, CEP295, CFAP74, CHD2, COL5A1, COL6A3, CRNN, CRYBA4, CRYBG2, CSF1R, CYP27C1, DCAF15, DDX5, DHX30, DHX35, DNASE1L3, DQX1, DSEL, ELMOD3, EPRS1, ERBB2, ETV3, EXT2, FCRL3, FGD1, FLG, FOXO1, GAB2, GABRB2, GLB1L2, GLIS1, GNAS, GNMT, GPRIN3, GRK1, GRM6, GZF1, H1-10, H2BC12, H3C3, HADHA, HCFC1, HDAC4, HHLA1, HIVEP3, HNRNPK, HOXC9, HRNR, HSPA4, IDE, IDH3G, IFT140, IGFN1, IL6R, IQGAP2, IQSEC3, ITGA5, ITGB2, ITK, KHDRBS2, KIDINS220, KIF14, KNDC1, KRTAP12-1, KYAT1, LAMA5, LARP6, LGI1, LONP2, LPCAT4, LRPPRC, MAGEB10, MASP1, MAST4, MCM9, MED13L, MFAP3L, MLLT3, MNT, MRPS9, MS4A14, MUC17, MXRA5, MYL6B, NBPF15, NDUFV1, NLRP7, NMUR1, NOD1, NOTCH1, NR3C1, NR5A2, OC90, OR52M1, ORC5, PCDHGA6, PDIK1L, PGGHG, PHF21B, PHKB, PITHD1, PLD2, PLIN2, PMFBP1, POLR3B, PPP2R5D, PPP3CB, PRAMEF19, PRIM2, PRSS3, PRSS33, PTPRT, PUM2, RAP1GAP2, RAPGEF2, RP1, RPRD2, RUFY4, SEPTIN9, SETD2, SLC25A41, SLC25A5, SLC52A2, SLCO1C1, SMC1B, SMCO2, SOD2, SP100, SPIRE1, SRF, STX19, SUPT6H, TADA2A, TAF5, TEDDM1, TEX101, TICRR, TNFRSF21, TP53, TRERF1, TWIST1, UNKL, UPF1, USP48, VCAN, WDCP, WDR13, WHRN, WIPF1, WNK3, YIPF7, ZNF19, ZNF317
Column: 41467_2018_5275_MOESM4_ESM.xlsx-文章_2-Gene
Caption: of 22 paired tumor tissues and peripheral blood samples. The mean sequencing depth was **1**  Supplementary Data 1

Paper: PMC6085354
